Paper: PMC12386767
Source: Rummagene, which extracts columns of genes from supplementary tables. Genes are given as human symbols even where the study used another organism, and not in the table's order.

Column: ijms-26-07810.nxml-Table_1-Target_Gene
Genes (6): BRSK1 MARK3 MARK4 STK32C STK40 YAP1

Column: ijms-26-07810.nxml-Table_2-Target
Genes (9): ANKRD1 BRSK1 CCN1 CCN2 HPRT1 MARK2 MARK3 STK32C STK40
